Paper: PMC12374693
Source: Rummagene, which extracts columns of genes from supplementary tables. Genes are given as human symbols even where the study used another organism, and not in the table's order.

Column: peerj-13-19852-s001.docx-2-Gene_Symbol
Genes (6): B2M, THBS2, COL1A1, COL5A1, HPRT1, FN1

Column: peerj-13-19852-s001.docx-3-Gene_Symbol
Genes (731): NAAA, MYOT, FAM162A, LRRC19, STEAP4, LRRC1, NELFCD, TMT1A, ADAM28, PDLIM7, MTMR11, XAF1, ADH1C, HSD17B2, ABHD3, TRIM29, FHL1, HHLA2, LUM, SLC35A3, CA2, MXI1, ZNF117, S100A10, LGR4, TADA2B, ANGPTL1, KIF13B, ANKRD10, DHRS9, FJX1, MMP3, MS4A12, SRI, TRAF5, COL8A1, APBB2, SELENBP1, B3GNT7, NAP1L1, DNASE1L3, NEDD4L, MXRA8, ANO7, ASPN, POSTN, PIGR, LGALS3, MUC3B, PCNX2, MAMDC2, PLAAT2, TSPAN8, INSL5, FMNL2, CXCL8, IMPA2, CYP2S1, HIGD1A, RALGAPA1, FN1, MRC2, COL1A2, CRACR2A, BMP2, PDE9A, CLCA4, SFRP1, REXO2, SSBP2, BMP4, DUSP4, TC2N, MUC13, P2RY14, ATAD2, RHBDL2, NQO1, TST, TMEM54, HSP90AB1, ZG16, IL6R, CCDC69, PTGIS, CALU, NHSL1, IFI44L, CDH17, RAB31, P3H2, TIMP1, EFNA2, PMEPA1, PGCKA1, FGD4, ANPEP, CEACAM1, TBC1D16, WNT5A, MXD1, PGGHG, GUCY1A1, GPM6B, CCN4, FRMD3, BMP6, CNN2, CA12, SPPL2A, GUCA2A, P2RX1, TCF21, CHP1, CES2, EMP1, CXCL9, CLIC5, BGN, ANGPTL2, MEP1A, PHYKPL, CLMN, MMP11, STC1, TSPAN3, PLCB1, COL5A1, KRT80, MMP1, HPGD, GUCA2B, PLCD3, SLC44A4, MAP3K20, MXRA5, STARD10, TIMP3, ABCD3, COL11A1, SFRP2, AKR1C3, NOTCH3, GOLM1, SEMA4G, ITLN1, AXIN2, TLCD2, ARL14, NRG1, CTSK, CNST, TRPA1, SLC51B, FXYD3, LGALS2, SLC30A10, ST6GALNAC6, FOXQ1, PPARGC1B, IFI6, IGFBP5, JAM2, FGFBP1, ADH1B, SMIM31, GXYLT2, ATP11A, PAQR8, HNF4G, ITGBL1, NR3C2, CXCL14, TSPAN9, OLR1, LGALS1, MET, CLDN23, RIPK2, SERPINH1, SIAE, TKT, SOX10, TPH1, SYTL2, ABI3BP, SQOR, MYO5C, VEGFA, LEF1, TOP2A, AGR3, PRDX6, RNLS, KLHL6, PLXDC1, COL27A1, PTGDR, RASSF6, PARM1, CA4, METTL26, CCDC152, PCK1, FXYD5, SOX4, SCP2, PLA2G2A, LEFTY1, TP53INP2, FNDC1, GRIN2D, F2RL1, MDK, RCN3, SERPINE1, CYSTM1, PHF20, TSC22D3, CLDN8, CASP4, DIXDC1, COL12A1, GPX8, ARL4C, FRYL, MSX2, CDKN3, VIPR1, DPYSL3, CASD1, SH3BGRL2, NPM1, PGM1, LGALS4, SLC35D1, FOXK1, CTSS, RHOF, AOC1, TFCP2L1, SH3PXD2A, NXPE1, CTSH, TPSG1, IDH3A, PROX1, A1CF, XK, MADCAM1, TENT5A, MUC4, ELP5, ELN, FBXL14, CAPN5, MIER3, IGK, RBM47, SLC6A6, COXFA4L3, ADAMTS2, MPC1, HK2, LRATD1, DSCC1, CD44, AZGP1, CCL8, ADAMDEC1, PPFIBP1, IRF4, MT1F, PLCE1, GCNT3, SLAMF7, FOS, FOXF2, SEMA6A, EPB41L3, AHCYL2, CEACAM7, IFITM1, EVC, EPB41L4B, RAI14, IFITM2, CD177, KLK10, AKR1B10, TGM2, B3GALT1, PLXDC2, HMGCR, SCD, PPARD, PIGZ, UBE2T, HMGCS2, PLAC8, TRNP1, SINHCAF, SULT1B1, PIK3CG, GBP4, THY1, ELOVL6, PDK4, CDH11, TENT5C, NFATC3, NEBL, SULF1, MCTP2, ASPM, HIF3A, CHGA, ANTXR1, ITM2C, MUC2, GDF15, PLXNA1, C3, RAPGEFL1, PANK3, GSKIP, ADAMTS1, ADAM22, FOSB, CCND1, TPM2, MGLL, CERCAM, HSP90AA1, STAT1, ITGA11, ATP8B1, NEO1, TSPAN1, DEPP1, THBS1, ATP8A1, LGR5, MOXD1, AKAP7, AGR2, TSPAN7, SIPA1L2, GCSAM, ENDOD1, GFPT2, NECTIN3, COL4A1, EDNRA, ARHGAP44, GTF3A, MUC12, MALL, SELENOP, ADAMTS12, ENTR1, COMP, UGDH, LAMB2, SATB2, CCL15, CAMSAP2, EDN3, SMIM14, CEMIP, TCIM, SLC45A3, AVPI1, CST1, CDS1, ZBTB7C, MAOA, HHIP, CSE1L, UGT2B17, GGT6, SLCO4A1, IGLL5, YAP1, BBIP1, PDE3A, EDNRB, LYZ, ABCG2, PLS3, TIMP2, MACC1, IGFBP3, TRIB1, TRIM40, FCGBP, CHP2, MAML3, SLC60A1, EPSTI1, MMP2, TMEM107, CYTH2, TACSTD2, PDPN, GPD1L, CDHR2, PBLD, RPS6KA6, TMPRSS2, CD79A, KLF7, SERPINE2, CPM, SPDEF, EIF2S3, FGL2, CLCA1, PADI2, C1orf21, SPINK5, PLEKHS1, CFD, PYY, FBXO34, RETSAT, PFDN4, AFG3L2, HTRA1, ETV5, ABCA8, BCAT1, PLAAT3, FKBP10, NKD2, MYH11, ELK1, SCNN1A, NREP, BEST4, INHBA, LZTS1, TCF7L2, S100A11, TDP2, BCAS1, COL5A2, ADTRP, SPON1, FBN1, SULF2, UBE2J1, CALCOCO2, CDC50B, CALD1, MDM2, CES3, FAM107A, ANKRD13B, GFRA1, EXPH5, HSPG2, WNT2B, FOXC1, TNS4, MT1M, MEGF6, MX1, PCOLCE, C1orf210, USP53, FEM1C, GSR, ST6GALNAC1, SGK1, SUCLG2, VWA5A, TWIST1, ABCC3, HILPDA, MAGI3, SPARC, CMBL, COL1A1, SLC26A2, KRT20, WWC3, SLC26A3, CST4, TGFB2, XPO5, BTNL8, CITED4, GTF2A2, NKX2-3, UBE2C, CWH43, GTF2IRD1, CKB, DNAH14, KIRREL1, FOXD2, CKS2, TCEA3, FGFR2, NAT2, IQGAP3, TSHZ2, KLF3, CXCL12, OLFML2B, TTYH3, MMP14, NRP2, MT1G, CYP1B1, KCNAB2, VCAN, PKIB, EDIL3, MSR1, TMCC3, ISLR, SLC3A1, TPX2, PTPN14, DKK3, BTG2, PRAC1, AHNAK2, CLDN1, SLC17A4, PLAU, ACVRL1, PLS1, TMEM45B, SCN7A, UGP2, SMARCA4, SOX9, MYO5B, SLC4A4, ACTN1, BCL2L14, STMN3, AMELX, JCHAIN, MUC5B, TRPM6, PRR5L, BCL10, CDC26, IFITM3, CBX3, CCNYL1, MOGAT2, THBS2, GLTP, IRAG2, SLC39A8, CD209, MTUS1, LYPD8, ISX, AEBP1, ENTPD5, ATP2B1, LPAR5, ATP2A3, RCAN2, TPD52, HSD17B11, SLCO2A1, ZNF655, ELAPOR1, RETREG1, PHLDA1, PACSIN2, CLINT1, ETHE1, CP, SFRP4, VSIG2, SPOCK1, HOPX, MT1E, VIP, GPA33, COL10A1, PRKACB, MSX1, SYNPO2, FKBP1B, VSNL1, CYP4F12, CCL13, LIMA1, FMO5, PDGFRB, F2R, GPR15LG, CAMK2D, ZSWIM6, ACSBG1, CDC42EP5, GCG, COL4A2, AKAP19, SCARA5, FUCA1, SNTB1, ITGB5, KBTBD11, SCNN1G, CPNE1, PRRX1, SLC9A2, RETNLB, OSBPL8, IFIT3, ZNF503, LOXL2, SST, ATP10B, PPP1R14D, COL6A3, RBCK1, NR5A2, ZZEF1, PAPSS2, NNMT, CDH3, MTM1, CDKN2A, DIO2, DHRS11, LTBP2, CPA3, FCRL5, SMPDL3A, DMXL1, GAS1, B3GALT5, PTP4A1, FABP1, HSPB6, TESC, CD36, SYTL4, CASP1, CCL28, GAB1, UQCRFS1, GLIPR2, TGFBI, MGP, CDC25B, TMEM171, RASEF, SLC41A2, DCAF13, SPP1, SCNN1B, CSGALNACT2, KLRB1, EMID1, CTHRC1, C1orf115, DSC2, PRELID2, PDE8A, DSG2, CA7, PLXNA2, KLF9, HSD11B2, THBS4, BCL2L1, FAM107B, SEMA6D, FSTL1, CPNE8, HAPLN1, TMEM37, CD24, RCL1, COL3A1, DBN1, CHI3L1, SHROOM3, AQP8, ENC1, RIOK3, IQGAP2, SALL4, FAP, PRKDC, MCFD2, CDH19, KLF4, CA1, DST, MT1H, BTNL3, CACNB2, ASCL2, STC2, RAB27A, BKGD, NXPE4, MFAP2, FA2H, HSPD1, SORD, CEACAM5, BCL2L15, SCIN, MACIR, GNG4, MOB3B, APOC1, ZNF575, CGN, PTN, CALML4, GALNT5, HSPH1, PALD1, TPMT, RGS16, AP5M1

Column: peerj-13-19852-s001.docx-6-Gene_symbol
Genes (33): TCF7L2, HSP90AA1, MMP1, BMP2, PRKACB, BCL2L1, FN1, CD44, PTGIS, VEGFA, THBS2, SERPINE1, SGK1, TGFB2, HMGCR, CCND1, NOTCH3, MET, PLXNA1, AXIN2, STAT1, PPARD, ELK1, PIK3CG, FOS, WNT2B, COL5A1, MDM2, TIMP3, WNT5A, PLAAT3, F2R, COL1A1
